Gene lists read by software from the paper's tables and supplementary files (Rummagene). Names were converted to human gene symbols, whatever the organism studied; row order is not kept.

Genes (8): POU5F1 CHD4 SALL4 SALL1 MBD3 MTA1 GATAD2A HDAC1
Column: mmc5.xls-Antibodies-Antibody_target
Caption: 2013b, with minor changes. Biotinylated bait (AT-run) and control (disrupted AT-run) DNA oligonucleotides (see **Table S4**)  Table S4. Oligonucleotides and antibodies used in this study, related to STAR methods

Paper: PMC7895904
